Paper: PMC4448148
Source: Rummagene, which extracts columns of genes from supplementary tables. Genes are given as human symbols even where the study used another organism, and not in the table's order.

Column: mmc3.xls-WebGestalt_GO_analysis-Unnamed_3
Caption: molecules are involved in migration and metastasis (indicated in red in Figure 1F and **Table S2**)  Table S2. Gene Ontology Classes Enriched in EVs Compared to Whole Cells Isolated from MDA-MB-231 Tumors, Related to Figure 1EVs and cells were isolated from MDA-MB-231 tumors, and the RNA profile was determined (see Experimental Procedures). A gene ontology (GO) analysis was performed on genes that are significantly and more than 2-fold enriched in EVs. The results for each enriched GO category are listed in this table. For each GO category, the first row lists its sub-root (biological process, molecular function, or cellular component), category name, and corresponding GO ID. The second row lists number of reference genes in the category (C), number of genes in the gene set and in the category (O), expected number in the category (E), ratio of enrichment (R), p value from hypergeometric test (rawP), and p value adjusted by the multiple test adjustment (adjP). Finally, genes in the category are listed. For each gene, the table lists the user uploaded ID and value (optional), Entrez ID, Ensembl Gene Stable ID, gene symbol, and description
Genes (155): ACP2 ADGRE5 AGRN AHR AIF1 AIRE AKR1D1 ANGPTL4 APLP2 APOBEC3F APOE ATP1B3 ATP6AP1 B4GAT1 BEGAIN BSG CALD1 CALN1 CALR CANX CCN1 CCN2 CCR6 CD320 CD68 CD79A CD79B CDAN1 CDCP1 CFB CFP CHPF CHST3 CLOCK CLPTM1 CLSTN1 COL18A1 COL6A1 COL6A2 COL8A2 CSNK2A1 CSPG4 CTSA CTSB CTSC CTSD DAPP1 DCLRE1C DDR1 DIAPH1 DOP1B EMC1 EPHA8 ESAM F2R F3 FAM110A FARSB FBLN1 FCGR3B FGF23 FGL1 FZD7 GBA1 GLG1 GOLGA8M GPC6 GRN GUSB HACD4 HAUS2 HLA-A HLA-E HLA-F HLA-G ICA1 ITGA5 ITGA6 ITIH5 JAG1 KCNJ10 LAIR1 LAMB1 LAMB2 LAMB3 LAMP2 LEP LGALS3BP LGMN LILRB1 LMTK1 LRPAP1 MAN1B1 MED1 MET MFGE8 MSH3 NCEH1 NECTIN2 NEO1 NOC4L NOMO1 NPC1 OR2A42 OR52N2 OR9A4 PCLAF PCYOX1 PDCD4 PDIA6 PIGU PLAT PLAUR PNPT1 PODXL POR PPT1 PRCP PSENEN PTP4A2 PTPN7 PVR RAX2 ROCK2 RPL7L1 RPLP2 RPN2 SDC1 SEMA4B SERPINE1 SERPINH1 SEZ6L2 SGSH SIGLEC12 SIL1 SIPA1L3 SLC16A2 SLC25A45 SLC3A2 SLC44A4 SLC4A5 SMIM14 SPARCL1 SPTBN1 STRIP2 STX10 TMEM132A TNFSF14 TPP1 TPRA1 TUBB2B TXNDC12 VASN VPS41 XYLT2

Column: mmc3.xls-WebGestalt_GO_analysis-Unnamed_4
Genes (156): ACP2 AGRN AHR AIF1 AIRE AKR1D1 ANGPTL4 APLP2 APOBEC3F APOE ATP1B3 ATP6AP1 BEGAIN BSG CALD1 CALN1 CALR CANX CCN1 CCN2 CCR6 CD320 CD68 CD79A CD79B CDAN1 CDCP1 CFB CFP CHPF CHST3 CLOCK CLPTM1 CLSTN1 COL18A1 COL6A1 COL6A2 COL8A2 CSNK2A1 CSPG4 CTSA CTSB CTSC CTSD DAPP1 DCLRE1C DDR1 DIAPH1 DOP1B EMC1 EPHA8 ESAM F2R F3 FAM110A FARSB FBLN1 FCGR3B FGF23 FGL1 FZD7 GBA1 GLG1 GPC6 GRN GUSB HACD4 HAUS2 HFE HLA-A HLA-E HLA-F HLA-G ICA1 ITGA5 ITGA6 ITIH5 JAG1 KCNJ10 LAIR1 LAMB1 LAMB2 LAMB3 LAMP2 LEP LGALS3BP LGMN LILRB1 LMTK1 LRPAP1 MAN1B1 MED1 MET MFGE8 MSH3 NCEH1 NECTIN2 NEO1 NOC4L NOMO1 NOMO2 NPC1 OR2A42 OR52N2 OR9A4 PCLAF PCYOX1 PDCD4 PDIA6 PIGU PLAT PLAUR PNPT1 PODXL POR PPT1 PRCP PSENEN PTP4A2 PTPN7 PVR RASSF5 RAX2 ROCK2 RPL7L1 RPLP2 RPN2 RTEL1 SDC1 SEMA4B SERPINE1 SERPINH1 SEZ6L2 SGSH SIGLEC12 SIL1 SIPA1L3 SLC16A2 SLC25A45 SLC3A2 SLC44A4 SLC4A5 SMIM14 SPARCL1 SPTBN1 STRIP2 STX10 TMEM132A TNFSF14 TPP1 TPRA1 TUBB2B TXNDC12 VASN VPS41 XYLT2

Column: mmc2.xls-Significantly_enriched_genes-SYMBOL
Caption: from >200 genes in EVs compared to the cells (red dots Figure 1E and **Table S1**)  Table S1. Genes Enriched in EVs Compared to Whole Cells Isolated from MDA-MB-231 Tumors, Related to Figure 1EVs and cells were isolated from MDA-MB-231 tumors, and the RNA profile was determined using gene expression arrays (see Experimental Procedures). The genes that are significantly and more than 2-fold enriched in EVs are listed in this table
Genes (176): ACP2 ACTRT1 AGRN AHR AIF1 AIRE AKR1D1 ANGPTL4 ANKRD33 APLP2 APOBEC3F APOE ATP1B3 ATP6AP1 BEGAIN BSG CALD1 CALN1 CALR CANX CCN1 CCN2 CCR6 CD320 CD68 CD79A CD79B CDAN1 CDCP1 CFB CFP CGB8 CHPF CHST3 CLOCK CLPTM1 CLSTN1 COL18A1 COL6A1 COL6A2 COL8A2 CSNK2A1 CSPG4 CTSA CTSB CTSC CTSD DAPP1 DCLRE1C DDR1 DDX27 DIAPH1 DOP1B EMC1 EPHA8 ESAM F2R F3 FAM110A FAM177A1 FARSB FBLN1 FCGR3B FGF23 FGL1 FZD7 GBA1 GLG1 GPC6 GRN GUSB HACD4 HAUS2 HFE HLA-A HLA-E HLA-F HLA-G ICA1 IFT38 IRX1 ITGA5 ITGA6 ITIH5 JAG1 KCNJ10 LAIR1 LAMB1 LAMB2 LAMB3 LAMP2 LEP LGALS3BP LGMN LILRB1 LMTK1 LRPAP1 MAN1B1 MED1 MET MFGE8 MSH3 NCEH1 NECTIN2 NEO1 NOC4L NOMO1 NOMO2 NPC1 OR2A42 OR52N2 OR9A4 ORC6 PABPC5 PCLAF PCYOX1 PDCD4 PDIA6 PIGU PLAT PLAUR PNPT1 PODXL POR PPT1 PRCP PSENEN PTP4A2 PTPN7 PVR RASSF5 RAX2 RBM14 ROCK2 RPL7L1 RPLP2 RPN2 RTEL1 S100PBP SAMD15 SDC1 SEMA4B SERPINE1 SERPINH1 SEZ6L2 SGSH SHCBP1 SIGLEC12 SIL1 SIPA1L3 SLC16A2 SLC25A45 SLC3A2 SLC44A4 SLC4A5 SMIM14 SNAPC1 SPARCL1 SPTBN1 STRIP2 STX10 TBC1D3F TMEM132A TNFSF14 TPP1 TPRA1 TUBB2B TXNDC12 VASN VPS41 XYLT2 ZNF14 ZNF223 ZNF674 ZNF786 ZSWIM4
